Paper: PMC9949814
Source: Rummagene, which extracts columns of genes from supplementary tables. Genes are given as human symbols even where the study used another organism, and not in the table's order.

Column: hc9-7-e0008-s006.docx-0-Gene
Genes (11): ACOX1, CCL2, CEBPB, EEF2, FAS, IL10, IL6, PPARA, PPARG, SREBF1, TNF
